Paper: PMC12376136
Source: Rummagene, which extracts columns of genes from supplementary tables. Genes are given as human symbols even where the study used another organism, and not in the table's order.

Column: CAR-22-1-19.nxml-Table_2-Gene
Genes (6): ACO2, CS, MRPS27, SDHA, SLC25A20, SYNJ2BP
